Paper: PMC12263829 (part 1 of 6)
Gene lists read by software from the paper's tables and supplementary files (Rummagene). Names were converted to human gene symbols, whatever the organism studied; row order is not kept.

Column: 41467_2025_61725_MOESM5_ESM.xlsx-Supplementary_Data_2-Literature-curated_list_of_decay_factors
Genes (65): BRF1, BRF2, C1D, CELF1, CNOT1, CNOT10, CNOT11, CNOT2, CNOT3, CNOT6, CNOT6L, CNOT7, CNOT8, CNOT9, DCP1A, DCP1B, DCP2, DIS3, DIS3L, ELAVL1, ERN1, EXOSC1, EXOSC10, EXOSC2, EXOSC3, EXOSC4, EXOSC5, EXOSC6, EXOSC7, EXOSC8, EXOSC9, HNRNPD, KHSRP, LSM1, LSM2, LSM3, LSM4, LSM5, LSM6, LSM7, MTREX, PAN2, PAN3, PARN, PUM2, PUM3, SKIC2, SMG1, SMG5, SMG6, SMG7, STAU1, SUPV3L1, TENT4A, TENT4B, UPF1, UPF2, UPF3B, XRN1, XRN2, ZC3H12A, ZCCHC3, ZFP36, ZFP36L1, ZFP36L2

Column: 41467_2025_61725_MOESM5_ESM.xlsx-Supplementary_Data_2-Unnamed_1
Genes (64): BRF1, BRF2, C1D, CELF1, CNOT1, CNOT10, CNOT11, CNOT2, CNOT3, CNOT6, CNOT6L, CNOT7, CNOT8, CNOT9, DCP1A, DCP1B, DCP2, DIS3, DIS3L, ERN1, EXOSC1, EXOSC10, EXOSC2, EXOSC3, EXOSC4, EXOSC5, EXOSC6, EXOSC7, EXOSC8, EXOSC9, HNRNPD, KHSRP, LSM1, LSM2, LSM3, LSM4, LSM5, LSM6, LSM7, MPHOSPH6, MTREX, PAN2, PAN3, PARN, PUM2, PUM3, SKIC2, SMG1, SMG5, SMG6, SMG7, STAU1, SUPV3L1, TENT4A, TENT4B, UPF1, UPF2, UPF3B, XRN1, XRN2, ZC3H12A, ZCCHC3, ZFP36L1, ZFP36L2

Column: 41467_2025_61725_MOESM5_ESM.xlsx-Supplementary_Data_2-Unnamed_2
Genes (66): BRF1, BRF2, C1D, CELF1, CNOT1, CNOT10, CNOT11, CNOT2, CNOT3, CNOT6, CNOT6L, CNOT7, CNOT8, CNOT9, DCP1A, DCP1B, DCP2, DIS3, DIS3L, ELAVL1, ERN1, EXOSC1, EXOSC10, EXOSC2, EXOSC3, EXOSC4, EXOSC5, EXOSC6, EXOSC7, EXOSC8, EXOSC9, HNRNPD, KHSRP, LSM1, LSM2, LSM3, LSM4, LSM5, LSM6, LSM7, MPHOSPH6, MTREX, PAN2, PAN3, PARN, PUM2, PUM3, SKIC2, SMG1, SMG5, SMG6, SMG7, STAU1, SUPV3L1, TENT4A, TENT4B, UPF1, UPF2, UPF3B, XRN1, XRN2, ZC3H12A, ZCCHC3, ZFP36, ZFP36L1, ZFP36L2

Column: 41467_2025_61725_MOESM9_ESM.xlsx-Supplementary_Data_6-Sequences_of_RT-qPCR_primers
Genes (14): ATG5, ATP8B2, AURKB, CCNK, DNAJB9, EIF4E, FZD1, GAPDH, NDUFA12, RIOK1, RPL32, SMN2, STC2, ZEB2

Column: 41467_2025_61725_MOESM12_ESM.xlsx-Fig_1h-Unnamed_0
Genes (12): ATG5, ATP8B2, AURKB, CCNK, DNAJB9, FZD1, GAPDH, NDUFA12, RIOK1, RPL32, STC2, ZEB2

Column: 41467_2025_61725_MOESM12_ESM.xlsx-Fig_4d-Fig_4d_top_left
Genes (666): AAGAB, AATF, ABCB7, ABCF3, ABRAXAS2, ABT1, ACACA, ACBD3, ACIN1, ACTL6A, ACTR10, ACTR3, ADCK2, ADO, AFG3L2, AGFG2, AGGF1, AHDC1, AKAP1, ALAS1, ALG6, AMFR, ANAPC1, ANAPC13, ANKRD13D, ANP32A, ANP32B, APPL2, ARL13B, ARL8A, ARMC1, ARMCX5, ARPC1A, ARPC5, ARPC5L, ASF1A, ASF1B, ASH2L, ATF6, ATG12, ATG5, ATP6V0A2, AUNIP, AZI2, B3GALT6, BAG1, BAG2, BCAS2, BCL9, BCORL1, BFAR, BIRC2, BLTP3B, BLZF1, BNIP3, BOD1, BPNT1, BRCC3, BRIX1, BTBD10, BTF3L4, BTN2A1, BZW2, C11orf58, C1QBP, C5orf15, C6orf62, CACYBP, CALM1, CALM2, CAPZA2, CARD8, CASP8, CBX4, CCDC25, CCDC59, CCDC88C, CCDC90B, CCNC, CCNJL, CCNK, CD2BP2, CD58, CDC37L1, CDCA7, CDH11, CDK13, CDK7, CDR2, CDV3, CEP112, CEP20, CERK, CIRSR, CKAP4, CLDN12, CLDND1, CLP1, CNOT7, COA4, COG5, COMMD7, COMMD8, COPB1, COPS3, CPAP, CPSF3, CREB3L2, CRTC2, CSRNP2, CTDSPL, CTNNAL1, CTPS1, CWF19L2, CYB5D1, CYP4V2, DCAF10, DCTN5, DDX1, DEGS1, DERL2, DESI2, DGCR8, DGKG, DHX32, DIABLO, DIAPH1, DIPK2A, DIS3L, DNAJB1, DNAJC18, DNAJC19, DNAJC2, DNAJC24, DNAJC8, DNM1L, DPH3, DPM1, DRAM2, DSE, DSEL, DUSP3, DYNC1I2, E2F6, EBPL, EDC3, EIF4E, ELF4, ELOA, EMC7, EMC8, ERGIC2, ERO1A, ETAA1, ETF1, ETV5, ETV6, EVI5, EXOC5, EXOSC3, EXOSC8, FADD, FAHD1, FAM219A, FAM3C, FASTKD2, FBXL5, FBXO33, FBXW11, FEN1, FEZ2, FJX1, FKBP14, FLCN, FOXN3, FUT4, FYCO1, FZD1, FZD7, GALK2, GALNT1, GAR1, GCC1, GINS3, GLOD4, GLRB, GLRX3, GLUL, GMEB2, GMNN, GNAQ, GNL2, GNPAT, GNPDA2, GOLGA5, GOLPH3, GPBP1, GSE1, GSPT2, GTF2A2, GTF2E1, GTF2E2, GTF2IRD1, HACE1, HAUS8, HBP1, HDAC4, HMGCS1, HMGXB3, HNRNPAB, HNRNPD, HNRNPDL, HNRNPH3, HNRNPR, HOXC6, HOXD8, HSDL1, HSPA8, HSPA9, HYAL2, HYCC2, ICE2, ID3, IDH3A, IFIT5, IFNGR2, IFT38, IKBIP, ILRUN, INAFM2, INPP5B, INTS10, ISCA1, ISCU, ITGB1BP1, JADE1, JADE2, JMJD6, JOSD1, JPT1, JUND, KBTBD11, KBTBD4, KCTD2, KCTD3, KCTD9, KIF13A, KLF11, KLHL12, KLHL18, KLHL29, KMT2E, KRCC1, L3HYPDH, LCMT1, LEO1, LFNG, LGALS8, LHFPL6, LIMCH1, LMBRD1, LONP2, LRCH1, LRPPRC, LRRC8B, LRRC8D, LTV1, MAD1L1, MAD2L1BP, MAGEF1, MAGOH, MAGOHB, MAN2A1, MANF, MAP3K3, MAP3K4, MAP3K7, MARCHF5, MBIP, MCAM, MCM6, MCTS1, MED17, MED19, MESD, METAP2, METTL15, MFAP3, MGAT1, MGAT2, MICU1, MIER1, MIX23, MKKS, MKRN2, MLEC, MLH1, MLLT11, MOB1A, MPHOSPH10, MPHOSPH6, MPHOSPH9, MRFAP1L1, MRGBP, MRPL10, MRPL13, MRPL18, MRPL33, MRPL34, MRPL40, MRPL50, MRPL51, MRPS22, MRPS23, MSH2, MTAP, MTDH, MTERF3, MTFR1, MTREX, MTX2, MUL1, MUS81, MYEOV, MYL12A, NAA20, NAP1L4, NDUFAF2, NDUFC1, NDUFV2, NECTIN3, NFS1, NFU1, NFYA, NKIRAS1, NOB1, NOP16, NOP58, NPM1, NR1D2, NRBF2, NRN1, NSA2, NSMCE3, NT5DC1, NUDCD3, NUDT12, NUFIP1, NUP107, NUP42, NUP93, NXT1, OCIAD1, ODC1, OFD1, OLFM1, ORC3, ORMDL1, OSBP, OSER1, PACC1, PAFAH1B2, PAGR1, PANX1, PAPOLA, PARD3, PARL, PARP2, PCF11, PCNA, PDE7A, PDE8A, PDRG1, PELO, PEX13, PFDN1, PFDN4, PGF, PHETA1, PHF1, PIAS2, PIAS4, PIK3C3, PIM2, PIP4K2C, PIP4P1, PJA1, PLEKHB2, PLRG1, PNP, POLB, POLD3, POLE3, POLR1B, POLR1D, POLR1E, POLR1F, POLR2H, POLR3G, POMP, PPA2, PPHLN1, PPM1G, PPP2CA, PPP3CB, PPP3CC, PPP4R3A, PREB, PRKRA, PRORP, PRPS2, PSMA2, PSMG4, PTP4A2, PTPN12, PTPN2, PUDP, PUM3, PUS7, RAB23, RAB29, RAB2B, RAB34, RAB9A, RABGGTB, RAD18, RAD50, RALBP1, RAN, RANBP6, RARA, RAVER2, RBM18, RBM22, RBM41, RFC4, RGL1, RIOK1, RIPK1, RIT1, RNASEH2B, RNF113A, RNF139, RNF149, RNF166, RNF19B, RNF2, RNF220, RNF38, RPF1, RPL22L1, RPL36AL, RPP25, RPS27L, RPS6KB1, RRAGC, RRN3, RRP15, RRP36, RUFY2, RUNX3, RXYLT1, SAFB, SAP30, SARAF, SBDS, SCAMP2, SCCPDH, SCO1, SCOC, SDF2, SDHD, SEC22B, SEC23B, SEH1L, SEL1L, SELENOT, SENP2, SENP3, SENP5, SF3A3, SF3B6, SFSWAP, SFT2D1, SGTB, SHCBP1, SIRAL2, SLBP, SLC11A2, SLC25A38, SLC30A1, SLC35A2, SLC35A5, SLC36A4, SLC39A14, SLC48A1, SLC49A4, SLC61A1, SLC6A15, SLC71A1, SLC71A2, SLC9A6, SLC9B2, SLITRK5, SMG7, SMNDC1, SMO, SMYD2, SNN, SNRPB2, SNRPG, SNX11, SNX14, SNX25, SNX5, SPAG9, SRP19, SRPRA, SRRD, SRSF4, ST3GAL4, ST3GAL5, ST7L, STARD3NL, STK24, STX12, STX2, STX6, SUB1, SUFU, SUV39H1, SYNGR2, SYPL1, TADA2B, TAF3, TAF4, TAF7, TAX1BP1, TBCA, TBK1, TBP, TESK1, TEX30, TGFBR1, THAP12, TIMCC, TIMM8B, TIMM9, TK2, TLK2, TMED10, TMEM11, TMEM126B, TMEM127, TMEM138, TMEM177, TMEM33, TMEM50B, TMEM87A, TMEM9B, TMTC4, TNFRSF12A, TOR1B, TOR3A, TOX4, TPRN, TPT1, TRA2A, TRAK2, TRAM1, TRIAP1, TRIM27, TRIM35, TRIM37, TRNAU1AP, TSLIG3A, TTC19, TTC9, TXLNG, TYW3, U2AF1, UAP1, UBALD2, UBAP1, UBB, UBC, UBE2B, UBE2E3, UBE2G1, UBE2L3, UBE2N, UBE2Q1, UBE2R2, UBQLN1, UBR1, UBXN4, UBXN8, UFM1, UFSP2, UHRF2, UMPS, UNC119B, UQCC4, URB2, URI1, USP15, USP3, USP46, USP6NL, UTP15, UTP4, VCF1, VDAC2, VDAC3, VEZF1, VIRMA, VKORC1L1, VPS37A, VPS45, WASHC2C, WBP1L, WDR47, WDR82, WEE1, WTAP, XRN2, YIPF4, YIPF6, YME1L1, YRDC, YWHAH, ZBTB14, ZBTB2, ZBTB24, ZBTB7B, ZCCHC8, ZCCHC9, ZDHHC18, ZEB2, ZFAND1, ZFTA, ZFTRAF1, ZFYVE21, ZFYVE26, ZMYM6, ZNF143, ZNF146, ZNF219, ZNF22, ZNF248, ZNF277, ZNF302, ZNF33A, ZNF33B, ZNF354A, ZNF41, ZNF544, ZNF576, ZNF7, ZNF761, ZNF839, ZNF84, ZNRF1, ZNRF3, ZPR1, ZSCAN26

Column: 41467_2025_61725_MOESM12_ESM.xlsx-Fig_4d-Fig_4d_top_overlap
Genes (95): AP1S2, ARFGAP3, ATP1A1, ATP8B2, AURKA, AURKB, B3GNT9, B4GALT1, BCL10, BLCAP, CCDC34, CCNA2, CCNF, CDCA8, CDK1, CDK5RAP2, CKAP2, CLMP, CPEB2, CYBRD1, DBF4, DNAJB9, E2F1, EEIG1, EPHA3, EZH2, FAM114A1, FRMD6, FZD4, GADD45A, GBP3, GLTP, GRIK2, H2AZ1, HERPUD1, HMGA2, HMMR, HPCAL1, ID2, ITPRIPL2, KDSR, LONRF1, LZTS1, MAD2L1, MCFD2, MCUB, MEF2A, MRPS6, MYO1E, MZT1, NASP, NCOA7, NEK7, NUF2, NUSAP1, PCDH7, PDXP, PLAU, PLEK2, PLK1, PRR3, PRSS23, RAI14, RFTN1, RGS10, RND3, SACK1D, SERPINB6, SERPINE1, SETMAR, SGO2, SINHCAF, SLC1A1, SLC35C1, SLC35F2, SMAD3, SNX18, STARD13, STC2, STK17A, TCEAL9, TGFBR2, TMEM97, TOM1L2, TOP2A, TPBG, TSPAN5, TTK, TXNDC15, TXNIP, VRK1, WDR37, YPEL5, ZBTB4, ZNFX1

Column: 41467_2025_61725_MOESM12_ESM.xlsx-Fig_4d-Fig_4d_top_right
Genes (675): AACS, ABHD3, ABHD4, ABR, ACAT2, ACVR1, ADAM19, ADAMTS12, ADGRL2, ADRA1D, AHNAK2, AHR, AHRR, AKAP12, AKR1C3, ALCAM, ALG8, ALPK2, ALX4, ANK2, ANKH, ANKRD13A, ANKRD28, ANO10, ANP32E, APBB2, APCDD1, ARHGAP1, ARHGAP10, ARHGAP11A, ARHGAP29, ARHGAP31, ARID5B, ARL2BP, ARL6IP1, ARL6IP5, ARMC9, ARMCX1, ARSD, ASPM, ATAD2, ATAD2B, ATAD5, ATOSB, ATP10D, ATP2B4, ATP9A, BACE1, BACH1, BAHCC1, BCAP29, BCL7A, BEX1, BIN1, BIRC5, BLM, BMF, BRCA2, BRI3, BTD, BTG1, BUB1, BUB1B, C11orf68, C2CD2, C4orf46, CACHD1, CACNB3, CADPS2, CAMK2D, CAPN5, CARD19, CASP4, CAST, CBX2, CCDC117, CCDC138, CCDC71L, CCDC77, CCDC80, CCDC9B, CCN1, CCNB1, CCNB1IP1, CCNB2, CCND1, CCNDBP1, CCNG1, CCNYL1, CCP110, CCPG1, CD109, CD44, CD59, CDC20, CDC23, CDC25A, CDC42EP3, CDC45, CDCA2, CDCA5, CDH2, CDK2AP2, CDK6, CDKN1A, CDR2L, CENPE, CENPF, CENPH, CENPN, CENPU, CEP128, CEP152, CEP55, CEP85, CFL2, CHORDC1, CHPF2, CIP2A, CKS1B, CKS2, CLDN1, CLIP2, CLVS2, CMSS1, CNTRL, COL12A1, COL1A2, COL21A1, COL6A3, CPPED1, CREB3L1, CRELD1, CRELD2, CSDC2, CSTB, CTSL, CTTNBP2, CUL7, CYLD, CYP1B1, CYSTM1, DAB2, DAPK1, DBT, DCAF6, DCBLD2, DCLK2, DCLRE1A, DCP2, DDAH1, DDIAS, DDR1, DDX55, DENND3, DENND5B, DEPDC1, DGKD, DIAPH3, DLGAP4, DLGAP5, DLX1, DMD, DNA2, DNAAF9, DNAJB2, DNAJB4, DNAJC12, DOCK10, DOCK11, DOCK4, DOCK5, DOP1B, DPYSL5, DRAM1, DST, DTX3L, DUSP4, DUSP5, DUT, E2F7, EBF3, ECSIT, ECT2, EDEM2, EDNRA, EFHD2, EFNB1, EGFR, EHBP1L1, EHD1, ELL2, ELMOD2, EMP1, ENC1, EPB41, EPG5, EPHB2, EPS8, ERAP1, ERCC6, ERRFI1, ESCO2, ESPL1, ETS2, EXO1, EXOSC5, F2R, F2RL2, F3, FAM217B, FAM43A, FANCD2, FANCI, FAS, FAT3, FAT4, FBLIM1, FBN1, FCHO2, FCHSD2, FDX1, FERMT3, FGF2, FHL2, FILIP1L, FIRRM, FKBP4, FLI1, FLRT2, FLT1, FMNL2, FNBP1, FNDC3B, FOSL2, FRMD4A, FRMD8, FSTL3, FUCA1, FURIN, G2E3, GAB2, GAS2L3, GBE1, GDF6, GINS1, GLG1, GLRX, GM2A, GNG11, GPN3, GPR176, GTSE1, H1-10, HABP4, HACL1, HBEGF, HCN2, HEATR5A, HEG1, HERC4, HGSNAT, HIVEP2, HJURP, HK1, HMCN1, HMGB1, HMGB3, HNRNPA3, HOMER1, HOOK1, HOXD13, HOXD9, HS6ST1, HSPG2, IER3, IKZF2, IL1RAP, IL4R, IL6R, IL6ST, IL7R, IMMP1L, INCENP, IPO5, IRS2, ITGA4, ITGA6, ITGAV, ITPR3, ITPRID2, JAK1, JAKMIP2, JUN, KCNE4, KDM3A, KIAA1549L, KIAA1671, KIF11, KIF14, KIF18A, KIF18B, KIF20A, KIF20B, KIF22, KIF23, KIF2C, KIF4A, KIFAP3, KIFC1, KLF6, KLHL13, KNL1, KNSTRN, KNTC1, KPNA2, KRAS, LAMB3, LAMC1, LARP6, LBH, LBR, LEPROT, LGR4, LIN28B, LIN7C, LIN9, LIPA, LMNA, LMNB1, LPCAT2, LRATD2, LRP1, LRRC8C, LYPD1, MACROH2A2, MAML2, MAMLD1, MAP1B, MBNL1, MBNL2, MBNL3, MBTD1, MCL1, MCM10, MCM2, MCM7, MCM8, MDFI, MEAK7, MED6, MELK, MEST, MET, MEX3A, MFSD12, MGLL, MID1, MIS18BP1, MKI67, MME, MMP14, MMP16, MTCL1, MTFP1, MTX3, MYBL1, MYEF2, MYO10, MYO6, MYOF, NAA15, NABP1, NAF1, NAGK, NCAPD2, NCAPG, NCAPG2, NCAPH, NCEH1, NCKAP1L, NDC1, NDC80, NDST4, NDUFAF4, NEDD4L, NEFM, NEK2, NEMP1, NFE2L3, NFKB2, NGRN, NHERF2, NHSL1, NIBAN2, NME1, NPAS2, NPR3, NQO1, NR3C1, NRCAM, NRG1, NRP1, NT5E, NUAK1, NUDT11, NUDT15, NUMBL, NUP155, NUP54, OAT, OGFRL1, OLFML2A, OPTN, ORC1, OSMR, OSTM1, PAK1, PALLD, PALS1, PAPSS2, PARP14, PARPBP, PASK, PBK, PBX1, PCLAF, PCNX2, PDE1A, PDGFC, PDP1, PDSS1, PFAS, PFKFB3, PHLDA1, PHLDB2, PIK3R2, PIMREG, PINK1, PIP4K2A, PITPNC1, PKP1, PLA2G15, PLAT, PLCB1, PLD1, PLEC, PLEKHG4, PLEKHO2, PLIN3, PLK4, PLPPR2, PLS1, PLS3, PLXND1, PML, PMP22, PODXL, POLE2, POLQ, POU2F1, PPFIBP1, PRC1, PREX1, PRIM1, PRKCA, PRKCE, PRMT6, PRNP, PRR11, PSEN2, PTGR3, PTTG1, PXDC1, QRSL1, R3HDM1, RAB11FIP1, RAB11FIP5, RAB31, RAB32, RAB3B, RAB8B, RACGAP1, RAD51AP1, RAD54L, RALB, RASAL2, RASSF8, RBM11, RCAN1, RCOR1, RFC3, RFC5, RFLNB, RGMB, RGS3, RHBDF2, RHOBTB1, RIN1, RNF168, RPS6KA2, RRAS, RRAS2, RRBP1, RRM2, RTL5, RTL8C, RUBCNL, RUSC2, S100A10, SAAL1, SALL2, SAMD9, SAMHD1, SAPCD2, SASS6, SCFD2, SDC4, SDCCAG8, SEC24D, SEMA3A, SEMA3C, SEMA4B, SERINC5, SFXN4, SGK1, SH3BP4, SH3KBP1, SH3PXD2A, SHISA6, SHISAL1, SKA2, SKA3, SKP2, SLAIN1, SLC10A3, SLC12A6, SLC15A4, SLC17A5, SLC20A1, SLC35F5, SLC4A7, SLC5A3, SLC9A7, SLCO4A1, SMARCC1, SMC2, SMC4, SMTN, SMURF2, SNX29, SNX30, SNX7, SORT1, SOX11, SOX6, SP100, SPAG5, SPAST, SPATA13, SPATS2L, SPEG, SPRED3, SPRY2, SPRY4, SPRYD3, SRGAP1, SRSF3, ST3GAL1, STAMBPL1, STEAP1, STEAP2, STK10, STK32B, STMN1, STRBP, STS, STX1A, SUSD5, SUV39H2, SVIL, SYNE1, SYNE2, SYNJ2, SYNM, SYT11, TACC2, TACC3, TANC1, TAPBP, TBC1D2, TBC1D2B, TBC1D5, TCF12, TCF3, TDG, TENT5A, TEP1, TFAP2A, TFPI, TGFB1I1, TGFB2, TGIF2, TGS1, THBS1, THEM6, TICRR, TJP2, TLE1, TLN2, TMEM184B, TMEM263, TMEM68, TMEM87B, TMPO, TNFRSF10A, TNFSF9, TNK2, TNS2, TNXB, TOX2, TP53INP2, TPM1, TPRG1L, TPX2, TRAM2, TRHDE, TRIOBP, TRIP13, TRMT9B, TROAP, TRPC4, TSC22D1, TSPAN13, TTC13, TTC21B, TTC7A, TTF2, UACA, UBASH3B, UBE2C, UBE2H, UBE2S, UBE2T, UGCG, UGDH, UHMK1, UNC13A, UPP1, USP53, UTP20, VASN, VAX1, VCL, VEGFA, WNT5A, WWTR1, XBP1, XRCC2, XRCC3, YIPF2, ZBTB38, ZC3H13, ZCCHC3, ZER1, ZFP36L1, ZFP36L2, ZFYVE1, ZIC2, ZNF106, ZNF185, ZNF280C, ZNF703, ZNF704, ZWINT

Column: 41467_2025_61725_MOESM12_ESM.xlsx-Fig_4d-Fig4d_middle_left
Genes (662): AAGAB, AATF, ABCB7, ABCF3, ABRAXAS2, ABT1, ACACA, ACBD3, ACIN1, ACTL6A, ACTR3, ADCK2, AFG3L2, AGFG2, AGGF1, AHDC1, AKAP1, ALAS1, ALG6, AMFR, ANAPC1, ANAPC13, ANKRD13D, ANP32A, ANP32B, AP1S2, APPL2, ARFGAP3, ARL13B, ARL8A, ARMCX5, ARPC1A, ARPC5, ARPC5L, ASF1A, ASF1B, ASH2L, ATF6, ATG12, ATG5, ATP6V0A2, ATP8B2, AUNIP, AURKA, AURKB, AZI2, B3GALT6, B3GNT9, B4GALT1, BAG1, BAG2, BCAS2, BCL10, BCL9, BCORL1, BFAR, BIRC2, BLCAP, BLTP3B, BLZF1, BNIP3, BOD1, BPNT1, BRCC3, BRIX1, BTF3L4, BTN2A1, C1QBP, C6orf62, CACYBP, CALM1, CALM2, CAPZA2, CASP8, CBX4, CCDC25, CCDC34, CCDC59, CCDC88C, CCDC90B, CCNA2, CCNF, CCNK, CD2BP2, CDC37L1, CDCA7, CDCA8, CDK1, CDK13, CDK5RAP2, CDK7, CDR2, CDV3, CEP112, CEP20, CERK, CIRSR, CKAP2, CKAP4, CLDN12, CLDND1, CLP1, CNOT7, COA4, COG5, COMMD7, COPB1, COPS3, CPAP, CPSF3, CREB3L2, CRTC2, CSRNP2, CTDSPL, CTNNAL1, CTPS1, CWF19L2, CYB5D1, CYBRD1, CYP4V2, DBF4, DCAF10, DCTN5, DDX1, DEGS1, DERL2, DESI2, DGCR8, DGKG, DHX32, DIABLO, DIAPH1, DIPK2A, DIS3L, DNAJB1, DNAJC18, DNAJC19, DNAJC2, DNAJC24, DNAJC8, DNM1L, DPH3, DPM1, DRAM2, DSE, DUSP3, E2F1, E2F6, EBPL, EDC3, EEIG1, ELF4, ELOA, EMC7, EMC8, ERO1A, ETAA1, ETF1, EVI5, EXOC5, EXOSC3, EXOSC8, FADD, FAHD1, FAM114A1, FAM219A, FBXL5, FBXO33, FBXW11, FEN1, FEZ2, FLCN, FOXN3, FRMD6, FUT4, FYCO1, FZD1, FZD4, FZD7, GADD45A, GALK2, GALNT1, GAR1, GBP3, GCC1, GINS3, GLOD4, GLRB, GLTP, GLUL, GMEB2, GMNN, GNL2, GNPAT, GNPDA2, GOLGA5, GOLPH3, GPBP1, GSE1, GSPT2, GTF2A2, GTF2E1, GTF2E2, GTF2IRD1, H2AZ1, HAUS8, HBP1, HDAC4, HERPUD1, HMGA2, HMGCS1, HMGXB3, HMMR, HNRNPAB, HNRNPD, HNRNPDL, HNRNPH3, HNRNPR, HOXC6, HOXD8, HPCAL1, HSDL1, HSPA8, HSPA9, HYAL2, HYCC2, ICE2, ID3, IDH3A, IFIT5, IFNGR2, IFT38, IKBIP, ILRUN, INAFM2, INPP5B, INTS10, ISCA1, ISCU, ITGB1BP1, ITPRIPL2, JADE1, JADE2, JMJD6, JOSD1, JPT1, JUND, KBTBD11, KCTD2, KCTD9, KIF13A, KLHL12, KLHL18, KMT2E, KRCC1, L3HYPDH, LCMT1, LEO1, LFNG, LGALS8, LMBRD1, LONP2, LONRF1, LRPPRC, LTV1, LZTS1, MAD1L1, MAD2L1, MAD2L1BP, MAGEF1, MAGOH, MAGOHB, MANF, MAP3K3, MAP3K4, MARCHF5, MBIP, MCAM, MCFD2, MCM6, MCTS1, MCUB, MED17, MED19, MESD, METAP2, MFAP3, MGAT1, MGAT2, MICU1, MIER1, MIX23, MKKS, MKRN2, MLEC, MLH1, MLLT11, MOB1A, MPHOSPH10, MPHOSPH6, MPHOSPH9, MRFAP1L1, MRGBP, MRPL10, MRPL13, MRPL18, MRPL33, MRPL34, MRPL40, MRPL50, MRPL51, MRPS22, MRPS6, MSH2, MTAP, MTDH, MTERF3, MTFR1, MTREX, MTX2, MUL1, MUS81, MYL12A, MYO1E, NAA20, NAP1L4, NASP, NDUFAF2, NDUFV2, NFS1, NFU1, NFYA, NKIRAS1, NOB1, NOP16, NOP58, NPM1, NR1D2, NRBF2, NRN1, NSA2, NSMCE3, NT5DC1, NUDCD3, NUFIP1, NUP107, NUP42, NUP93, NUSAP1, NXT1, OCIAD1, ODC1, ORC3, ORMDL1, OSBP, OSER1, PACC1, PAFAH1B2, PAGR1, PANX1, PAPOLA, PARL, PARP2, PCDH7, PCF11, PCNA, PDE7A, PDE8A, PDRG1, PDXP, PEX13, PFDN1, PGF, PHETA1, PHF1, PIAS2, PIAS4, PIM2, PIP4K2C, PIP4P1, PLAU, PLEK2, PLEKHB2, PLRG1, PNP, POLB, POLD3, POLE3, POLR1B, POLR1D, POLR1E, POLR1F, POLR3G, POMP, PPA2, PPHLN1, PPM1G, PPP2CA, PPP3CB, PPP3CC, PPP4R3A, PREB, PRKRA, PRORP, PRPS2, PRR3, PRSS23, PSMA2, PSMG4, PTP4A2, PTPN12, PTPN2, PUDP, PUM3, RAB23, RAB29, RAB2B, RAB34, RAB9A, RABGGTB, RAD50, RAI14, RALBP1, RAN, RANBP6, RARA, RAVER2, RBM18, RBM22, RBM41, RFTN1, RGS10, RIOK1, RIPK1, RIT1, RND3, RNF113A, RNF139, RNF149, RNF166, RNF19B, RNF2, RNF220, RNF38, RPF1, RPL22L1, RPL36AL, RPP25, RPS27L, RPS6KB1, RRN3, RRP15, RRP36, RUFY2, SACK1D, SAFB, SAP30, SARAF, SBDS, SCAMP2, SCCPDH, SCO1, SDF2, SDHD, SEC22B, SEC23B, SEH1L, SELENOT, SENP2, SENP3, SENP5, SERPINB6, SERPINE1, SETMAR, SF3A3, SF3B6, SFSWAP, SFT2D1, SGO2, SGTB, SHCBP1, SINHCAF, SIRAL2, SLBP, SLC11A2, SLC1A1, SLC25A38, SLC30A1, SLC35A2, SLC35A5, SLC35C1, SLC35F2, SLC39A14, SLC48A1, SLC49A4, SLC61A1, SLC6A15, SLC71A1, SLC71A2, SLC9A6, SLC9B2, SLITRK5, SMAD3, SMG7, SMNDC1, SMO, SMYD2, SNN, SNRPG, SNX11, SNX14, SNX25, SPAG9, SRPRA, SRRD, SRSF4, ST3GAL5, ST7L, STARD3NL, STC2, STK17A, STK24, STX12, STX6, SUB1, SUFU, SUV39H1, SYNGR2, TADA2B, TAF3, TAF4, TAF7, TAX1BP1, TBCA, TBK1, TBP, TCEAL9, TESK1, TEX30, TGFBR1, THAP12, TIMCC, TIMM8B, TIMM9, TK2, TLK2, TMED10, TMEM11, TMEM126B, TMEM127, TMEM138, TMEM177, TMEM33, TMEM50B, TMEM87A, TMEM97, TMEM9B, TMTC4, TNFRSF12A, TOM1L2, TOP2A, TOR1B, TOR3A, TOX4, TPBG, TPRN, TRA2A, TRAK2, TRAM1, TRIAP1, TRIM37, TRNAU1AP, TSPAN5, TTC19, TTC9, TTK, TXLNG, TXNDC15, TXNIP, TYW3, U2AF1, UAP1, UBALD2, UBAP1, UBB, UBC, UBE2B, UBE2E3, UBE2G1, UBE2L3, UBE2N, UBE2Q1, UBE2R2, UBQLN1, UBR1, UBXN4, UBXN8, UFSP2, UMPS, UNC119B, UQCC4, URB2, URI1, USP15, UTP15, UTP4, VCF1, VDAC2, VDAC3, VEZF1, VIRMA, VKORC1L1, VPS37A, VPS45, WASHC2C, WBP1L, WDR37, WDR47, WDR82, WEE1, WTAP, XRN2, YIPF4, YIPF6, YME1L1, YRDC, YWHAH, ZBTB14, ZBTB2, ZBTB24, ZBTB4, ZBTB7B, ZCCHC8, ZCCHC9, ZDHHC18, ZFAND1, ZFTA, ZFTRAF1, ZFYVE21, ZFYVE26, ZMYM6, ZNF146, ZNF219, ZNF22, ZNF248, ZNF277, ZNF302, ZNF33A, ZNF33B, ZNF354A, ZNF41, ZNF544, ZNF576, ZNF7, ZNF761, ZNF839, ZNF84, ZNFX1, ZNRF1, ZNRF3, ZPR1, ZSCAN26

Column: 41467_2025_61725_MOESM12_ESM.xlsx-Fig_4d-Fig4d_middle_overlap
Genes (99): ACTR10, ADO, ARMC1, ATP1A1, BTBD10, BZW2, C11orf58, C5orf15, CARD8, CCNC, CCNJL, CD58, CDH11, CLMP, COMMD8, CPEB2, DNAJB9, DSEL, DYNC1I2, EIF4E, EPHA3, ERGIC2, ETV5, ETV6, EZH2, FAM3C, FASTKD2, FJX1, FKBP14, GLRX3, GNAQ, GRIK2, HACE1, ID2, KBTBD4, KCTD3, KDSR, KLF11, KLHL29, LHFPL6, LIMCH1, LRCH1, LRRC8B, LRRC8D, MAN2A1, MAP3K7, MEF2A, METTL15, MRPS23, MYEOV, MZT1, NCOA7, NDUFC1, NECTIN3, NEK7, NUDT12, NUF2, OFD1, OLFM1, PARD3, PELO, PFDN4, PIK3C3, PJA1, PLK1, POLR2H, PUS7, RAD18, RFC4, RGL1, RNASEH2B, RRAGC, RUNX3, RXYLT1, SCOC, SEL1L, SLC36A4, SNRPB2, SNX18, SNX5, SRP19, ST3GAL4, STARD13, STX2, SYPL1, TGFBR2, TPT1, TRIM27, TRIM35, TSLIG3A, UFM1, UHRF2, USP3, USP46, USP6NL, VRK1, YPEL5, ZEB2, ZNF143

Column: 41467_2025_61725_MOESM12_ESM.xlsx-Fig_4d-Fig4d_middle_right
Genes (730): AADAT, ABLIM1, ACADM, ADARB1, ADCY9, ADK, ADRA1D, AEBP2, AFDN, AFF1, AGAP1, AHCYL2, AHR, ALS2, AMOTL2, ANAPC4, ANKFY1, ANKMY2, ANKRD50, ANO6, ANTXR1, ANXA7, AP3B1, APAF1, APCDD1, API5, APMAP, ARF3, ARF6, ARFGEF2, ARHGAP10, ARHGAP18, ARHGAP26, ARHGAP5, ARL15, ARRDC2, ARRDC3, ASAP1, ASAP2, ASB1, ASB6, ASCC3, ASXL1, ATAD2B, ATF4, ATG16L1, ATL2, ATP11A, ATP11B, ATP11C, ATP5MC3, ATP6V1A, ATP6V1H, ATXN7L3B, AUTS2, B3GAT3, BACE2, BAHCC1, BASP1, BCAT1, BCKDHB, BCR, BLTP1, BPNT2, BRIP1, BRWD1, BTBD7, BZW1, C3orf38, CABLES1, CACHD1, CACNA2D1, CADPS2, CALD1, CAMTA1, CAND1, CAPRIN1, CASK, CASP8AP2, CAST, CAV1, CAV2, CBLB, CCDC6, CCDC71L, CCND1, CCNG1, CCNT1, CCNY, CDC42BPB, CDC42EP4, CDC5L, CDCA2, CDCA7L, CDK12, CDK14, CDK19, CDKAL1, CDKN2AIP, CDS2, CEP164, CEP350, CEP95, CETN3, CHAF1A, CHAF1B, CHD2, CHMP2B, CHORDC1, CHSY1, CIC, CITED2, CLDN1, CLK4, CMIP, CNDP2, CNKSR3, CNNM4, CNOT2, COG6, COL1A2, COL21A1, COMMD3, COPB2, COX7B, COX7C, CPE, CRBN, CTIF, CTTNBP2, CUL1, CYREN, CYRIA, CYRIB, DAPK1, DBR1, DCBLD2, DCK, DCLK2, DCTD, DCUN1D5, DDR2, DDX10, DEK, DENR, DGKD, DHX35, DHX40, DIAPH2, DIAPH3, DLC1, DLG5, DNAJB6, DNAJC12, DNAJC7, DOCK10, DPYSL2, DROSHA, DUSP4, DUSP6, DYM, DYNC1H1, DZIP3, ECT2, EDNRA, EEF1A1, EFHC1, EFNA5, EHD1, EIF3H, EIF5, EIF5A2, EIPR1, ELAC2, ELL2, ELP3, EMCN, ENC1, EPC1, EPC2, EPG5, EPHA4, EPHA5, EPHA7, EPS15, ERCC6L2, ERI1, ERLIN2, ERMARD, ERRFI1, ETS1, ETV1, EXOC2, EXOC4, EXOC6B, EXOSC4, EXT1, EXT2, F2R, FAM135A, FAM217B, FAM43A, FANCL, FARSB, FAT4, FBRSL1, FBXO8, FER, FLRT2, FNBP1, FOCAD, FOXP1, FTO, FUNDC1, FUT8, FZD8, GABARAPL1, GALNT7, GARRE1, GAS2L3, GCFC2, GDF6, GFM2, GIT2, GJA1, GLG1, GLI3, GNG12, GOLM2, GORASP2, GPC6, GPD2, GPR176, GRK5, GRWD1, GSK3B, GXYLT1, H6PD, HAPSTR1, HBS1L, HCN2, HERC1, HLCS, HMCN1, HMGB1, HNRNPA3, HNRNPLL, HOOK1, HSPA13, HSPH1, HTT, HUWE1, IER2, IER3, IFT81, IGF2BP1, IGF2R, IKZF2, IL1RAP, ING3, IPO11, IPO5, IREB2, IRS1, IRS2, ITPRID2, JAKMIP2, JARID2, JCAD, KATNAL1, KCNE4, KCNQ5, KCTD10, KDM3A, KDM4B, KDM5A, KIAA1217, KIAA1958, KIF13B, KIF21A, KIF5B, KIFC3, KIN, KIRREL1, KIT, KLF12, KLF6, KLHL13, KLHL28, KTN1, L3MBTL3, LAMB1, LAMB3, LAMC1, LARS1, LCP1, LEMD2, LIFR, LIN7C, LLPH, LMLN, LMO4, LPIN1, LPP, LRATD2, LRBA, LRCH3, LRFN5, LRIG1, LRIG3, LRP1B, LRP6, LRRC20, LRRC28, LRRC40, LYN, LYPLAL1, LYRM4, LYRM7, MACF1, MACIR, MACROH2A2, MAGI1, MAGI3, MAML2, MANEA, MAP2K2, MAP2K5, MAP3K5, MAPK1, MAPK14, MAPK1IP1L, MARCHF1, MARCHF7, MB21D2, MBNL2, MCM3, MCM5, MCPH1, MDFIC, MEIS1, METTL14, METTL22, MEX3C, MFF, MFHAS1, MFN2, MGMT, MIB1, MICU2, MIMS1, MIS18BP1, MLX, MMADHC, MMS22L, MMUT, MN1, MRPL12, MRPL15, MRPL22, MRPL3, MRPS14, MRPS5, MSI2, MSRB3, MTFP1, MTMR9, MYC, MYL12B, MYO10, MYO1B, MYO1C, NAA35, NAA38, NABP1, NAF1, NAMPT, NCAM2, NCAPG, NCAPG2, NCKAP1, NCKAP5, NCOA4, NCOR2, NDST4, NECTIN1, NEDD4L, NEGR1, NEO1, NFIA, NHSL1, NMD3, NMI, NOL9, NOP14, NR1H2, NR2F2, NRCAM, NRG1, NRIP1, NSFL1C, NSMCE1, NSRP1, NT5DC3, NT5E, NTNG1, NTPCR, OARD1, OAT, OCRL, OPA1, PALLD, PALS1, PAPPA, PARG, PATL1, PAX3, PCDH10, PCDH18, PCNX1, PDCD6IP, PDE4D, PDGFC, PDIA5, PDLIM5, PDP1, PDSS1, PDXDC1, PDZD8, PGS1, PHAX, PHC3, PHLDA3, PHLDB2, PHTF2, PIGA, PIGC, PIK3C2A, PIK3R1, PIP4K2A, PKP4, PLCB1, PLEKHA8, PLEKHG3, PLSCR1, PLXDC2, POC1B, POLA1, POT1, PPCDC, PPFIA1, PPM1F, PPP1CC, PPP2R2A, PPP3CA, PRDM2, PRDX1, PRKAR1A, PRKD1, PRMT6, PRNP, PRR5L, PRRG1, PSAT1, PSMD5, PTBP2, PTK2, PTPN1, PTPN14, PTPN4, PTPRK, PTPRS, PTS, PUF60, PURA, QRICH1, QTMAN, QTRT2, RAB2A, RAB3B, RAB3GAP2, RAD21, RALGAPA2, RAPGEF2, RAPGEF6, RAPH1, RASA3, RASAL2, RASSF3, RBBP6, RBFOX2, RBM11, RBM12B, RBM15, RBM39, RBMS1, RBMS3, RBMX, RCOR1, RDX, REEP3, REPIN1, RERE, RFC5, RGS12, RHPN2, RLIM, RNF121, RNF141, RNF144A, RNF182, RNF217, ROBO1, ROR1, RPE, RPN1, RPS6KA2, RPS7, RRAGA, RREB1, RSBN1, RSU1, RUBCNL, S1PR3, SALL2, SBF2, SCAPER, SEC11C, SEC14L1, SEC23A, SEC31A, SEC62, SEMA3A, SEMA3C, SEMA3D, SEMA4C, SENP6, SETBP1, SH2B3, SH3BP4, SH3PXD2A, SHISAL1, SHQ1, SIAH2, SIRPA, SKA3, SKI, SLAIN1, SLC10A7, SLC15A4, SLC25A37, SLC25A4, SLC2A13, SLC35B3, SLC38A1, SLC38A2, SLC39A8, SLC7A11, SLCO4A1, SLIT2, SMARCA2, SMARCAL1, SMARCC1, SMG1, SNRPF, SNX19, SNX7, SOCS6, SOX6, SPATA13, SPDL1, SPIN1, SPRED1, SPRED2, SPRY2, SPRY4, SRBD1, SRGAP1, SRP68, SRP9, SSBP2, SSH1, SSR1, SSR3, ST3GAL1, ST6GALNAC6, STAG2, STAT1, STEAP1, STEAP2, STK32B, STX1A, STXBP4, STYXL1, SUCO, SUN1, SUPT5H, SWAP70, SYNE1, SYT1, SZT2, TAFA2, TAMM41, TANK, TAPT1, TARDBP, TARS1, TBC1D15, TBC1D4, TBL1XR1, TBPL1, TCF12, TCF4, TENM2, TENT4A, TENT5A, TES, TET2, TFAP2A, THOC7, TIMM21, TIPIN, TLE1, TLE3, TM2D1, TMEM135, TMEM18, TMEM209, TMEM47, TMEM68, TMOD3, TMTC3, TMX3, TNKS, TNS1, TOX2, TPCN2, TRAFD1, TRAK1, TRAPPC9, TRHDE, TRIB2, TRIM11, TRMT112, TRMT9B, TRPM4, TRPS1, TSC22D2, TSC22D3, TSHZ3, TSN, TSPAN13, TSPAN14, TSPYL5, TTC21B, TTC23, TTL, TUBGCP5, TULP4, TUT7, UBAC1, UBE2D3, UBFD1, UBR4, UFL1, UGCG, UPP1, UQCRC2, USP1, USP13, USP20, USP28, USP9X, UTP25, UTRN, UVRAG, UXS1, VAV2, VAX1, VEGFA, VMP1, VPS13A, VPS13B, VPS13C, VPS4B, VSTM2L, VTA1, WDFY3, WDR35, WDR70, WDR73, WRN, WRNIP1, WWC2, WWC3, XPC, XPNPEP1, XPR1, XRCC1, XRCC2, XXYLT1, YAP1, YES1, YIPF5, ZBED11, ZC3H12C, ZCCHC7, ZDHHC20, ZDHHC3, ZFAND3, ZFC3H1, ZFHX4, ZFP64, ZFP91, ZKSCAN2, ZMAT3, ZNF18, ZNF217, ZNF281, ZNF286A, ZNF326, ZNF384, ZNF395, ZNF48, ZNF507, ZNF532, ZNF703, ZNF704, ZSWIM6, ZZZ3
